Paper: PMC2955169
Source: Rummagene, which extracts columns of genes from supplementary tables. Genes are given as human symbols even where the study used another organism, and not in the table's order.

Column: NIHMS230545-supplement-6.xls-MRE-seq_MeDIP-seq_Gene_List-ACTA1
Caption: 99.69%. Using different minimum read depth and window sizes had little effect on concordance (**Supplementary Table 5a and 5b**)
Genes (93): GPRIN2, TNFRSF6B, CRTC1, ZNF75A, NELFCD, FRG2, PSMD5, FAAP100, GPR146, PSCA, FSCN2, ACTG1, ARFRP1, NR4A1, CTSZ, CGB5, USP6, THEM6, SNRPN, PROP1, RUVBL2, ATP5F1E, SYT15, SLC2A4RG, POTEB, ATG101, IBA57, ZFP3, LIME1, SNRNP70, PARP4, LYNX1, CGB7, DHX32, ASPSCR1, CCDC12, UTS2R, COMP, LYPD2, GPER1, NPY, CCDC68, LHB, PAPOLA, FBXW2, HLA-C, FANK1, CGB2, OBSCN, ZNF595, NBPF1, NTF4, PHF19, SECTM1, ADAM17, HLA-B, IAH1, ZNF232, SLURP1, CGB8, CBLN2, FRG1, CGB1, NOTUM, TUBB1, CPSF3, UPF1, SETD2, ZNF718, STMN3, MEFV, TIGD7, HEXD, RTEL1, SNURF, PLAGL1, ZNF200, PTPN2, MAP2K3, SIRT7, SPACA7, MAFG, SLC52A1, ZBTB46, KCNA7, ZNF263, LY6K, ITGB1BP1, FLT4, ZGPAT, TSPYL5, NUP133, PYCR1

Column: NIHMS230545-supplement-6.xls-MethylC-seq-mRNA_SNPs-Genes
Caption: 99.69%. Using different minimum read depth and window sizes had little effect on concordance (**Supplementary Table 5a and 5b**)
Genes (17): FRG1, HSPA12B, SLC35E4, MXRA8, FANK1, HTR1A, TMEM121B, KBTBD11, GRIN2D, MON1A, ZZEF1, TONSL, TNFAIP2, PROSER2, PSMG3, MAP7D1, SLC43A2

Column: NIHMS230545-supplement-6.xls-MethylC-seq_mRNA_Gene_List-C10orf47
Caption: 99.69%. Using different minimum read depth and window sizes had little effect on concordance (**Supplementary Table 5a and 5b**)
Genes (18): LCK, KBTBD11, MAP7D1, ZZEF1, HSPA12B, MON1A, TMEM121B, TNFAIP2, SLC35E4, HTR1A, SLC43A2, MAFF, MXRA8, PSMG3, TONSL, GRIN2D, FRG1, FANK1

Column: NIHMS230545-supplement-6.xls-mRNA_expressed_genes-AATK
Caption: 99.69%. Using different minimum read depth and window sizes had little effect on concordance (**Supplementary Table 5a and 5b**)
Genes (456): ARHGEF4, OBSCN, KLF16, ZNF354C, TMEM88, NKAIN1, POMT1, DNM1, H4C13, PLEKHG5, ALLC, TMEM176A, COL9A2, GAS2L1, PAQR4, LRRK1, FUZ, TFAP2E, DPF1, SPON2, MAP3K6, MTHFSD, SCRT1, TRH, NDN, ECHDC3, NAALADL1, IGDCC4, COX6A2, TSC22D4, ZNF777, CBLN4, GREM2, PLEKHH3, TP73, HTR6, HPN, PSMG3, MCOLN1, SAMD11, C1QTNF12, NOS3, ZNF454, NKX6-2, ANKRD13B, PDLIM7, MKNK2, ADGRB1, TRIM54, TMEM190, TBKBP1, EXOC3L1, PKN1, TRIM67, NPY, APC2, KCNH2, PLLP, HSD11B1L, PTH1R, PLCXD1, MEPCE, THEM6, CACNA2D4, CYP26C1, TMEM259, NNAT, CACNA1I, CD8A, ZZEF1, FUT4, ANKLE1, NHLRC1, TACR3, TCIRG1, F12, EPS8L1, MALL, AMN, NOXO1, LFNG, WDR90, NEFH, SNCB, INPPL1, NKD1, EDNRB, GRIN1, IAH1, SLC25A39, CLDN6, FRG1, MOGAT3, TMEM121, TNFAIP2, RIOX2, CHRNE, ADAM33, CES2, PLEKHN1, CRIP1, MON1A, SSTR1, SP5, USH1G, CARD10, PNCK, ADIRF, SLC16A3, PSMD5, ELAVL3, BHLHE23, TTC22, MARCKS, CGAS, CILP2, PRKCH, HPCAL4, MZF1, SMG6, LAPTM4B, LRRC24, ZNF37A, CFD, SHANK1, LY6E, DMRT2, GIPC3, RNF207, ARID5A, EEF1A2, EEF2K, MINK1, SYN1, ICAM5, ZDHHC1, MAFF, PEG10, TMC4, GAPDHS, MANEAL, CHST8, SH2D6, TBPL2, ADRA2A, STARD10, SLC35D3, CORO6, PRR15, CDKN1C, BCL2L10, KCNH6, PNPLA6, HES2, HHIPL1, RBPJL, MAPK11, RNF212, SEMA5B, SOST, FAM89A, SOX9, SGCE, GP1BB, CLDN4, KCNK4, BAIAP2L2, SHANK3, GP5, PLEKHG6, TTC9B, CHID1, ACTL6B, TMC8, C1QL4, CALCB, H3C11, F7, S1PR5, SLITRK1, MPV17, GUCY2D, IDUA, MAP7D1, GALR2, PCDH8, ESPN, MAP3K14, ILDR2, AIRE, AGAP2, IRX4, MACROD1, PEAK3, SLC43A2, ITGB7, PDPN, TONSL, OLIG2, VPS28, ASCL2, TNFRSF6B, SLC6A11, ZNF423, MXRA8, ICAM4, TNFRSF1B, RTEL1, PDE2A, CENPB, GRK4, FBXL6, GDF7, GPR27, DHH, IL17D, ADAM19, NOSIP, MYL9, LCK, PTPRN2, CCR10, C20orf96, MAP3K11, DUSP22, NSMF, NOTUM, LTBP3, HSPA12B, RTN4RL2, KDM6B, PKP1, SCRT2, FSCN2, ECRG4, SOX15, LRRC61, DGKQ, NLGN2, ESPNL, DNASE1L2, CRIP2, DACT3, BORCS6, PNPLA7, KBTBD11, GGN, CLEC3B, PHPT1, DES, GALR3, B3GNT6, PRMT2, SYT3, CGB7, ARHGAP45, GPR153, RESP18, ABHD14B, MAL, CCDC185, JPH4, ENTPD2, GSC2, ZNF653, TCEA3, KMT5A, SHE, GPR75, GRIN2D, HIC1, OAZ1, NXNL2, OPLAH, EXOC6, DNAJA4, ZNF718, DUSP8, MST1, PRPH, INSRR, CCNP, OTOP2, FANK1, BTNL9, KCNQ1, SPIB, PKP3, ATG9B, GAL3ST2, PTBP1, MDGA1, PHOX2A, CRELD1, CD6, HCN2, SLC27A1, COL14A1, GBGT1, DIRAS3, CMTM2, KCNH3, CHRD, GNG13, ACTL10, MPDU1, NXPH4, GMPPA, CLDN5, UPF1, BLCAP, ZNF595, TPSD1, SLC29A4, TRIO, COXFA4L2, SFN, CACNA1B, TMC6, ALG3, NR5A1, MAPK8IP3, KIRREL2, DPP6, PAK6, IQSEC3, LTBP4, NR1I2, RFX1, OTX1, EPS8L2, ACAP3, SSBP4, KREMEN2, VENTX, LY6H, KIF12, POU4F3, ASIP, BAIAP3, ARID3C, IFITM1, INTS1, CYP2A6, E4F1, EIF2AK4, CD248, GPRIN1, SLC30A2, GNAS, SLC18A3, TPGS1, DLGAP4, SIPA1, FDPS, CPSF3, CALY, ZCWPW1, SYNGR3, PIF1, TFEB, CMTM1, TPPP3, RRAD, CTU1, CCDC177, ZNF331, DNAAF3, CRYAA, CLDN9, HSPB9, ADAMTS13, PPP1R13L, SLC35E4, ITPKA, LTBR, MIB2, CBR3, TEKTL1, TRIM47, PROSER2, PPFIA3, AGRN, SCARF2, CCDC88B, OTUB1, CDT1, GLI4, DPP7, DRD4, ABR, COMP, KCNK7, P2RX5, GCK, STAP2, MAN2B1, HTR1A, SH2B2, TNFRSF1A, PRLHR, RASIP1, ZNF667, SNURF, PTGDR2, TMEM121B, ACOT4, CRB2, PTGER1, HS3ST6, PHACTR3, HPDL, CBX6, GPR78, TRPM4, UCN, EFNA2, INPP5A, TSPYL5, LTB4R, MATK, ATP8B3, GHSR, TBL3, GDF1, RASL10A, KANK3, PCDHGC5, SEPTIN5, EXOC3L4, TM6SF1, ACOT2, TDRD5, VSTM2L, SEMA3B, KCNA7, SLC9A3, ANO8, ABHD14A, SYT15, ACTA1, KCNJ9, NKPD1, MAPK8IP2, UCKL1, CD37, TMEM132E, PRRT3, TMEM176B, GPRIN2, WNT3A, BDH1, CPLX1, EVI5L, ADRB1, SLC16A8

Column: NIHMS230545-supplement-6.xls-MethylC-seq_H3K4me3_gene-ADAM19
Caption: 99.69%. Using different minimum read depth and window sizes had little effect on concordance (**Supplementary Table 5a and 5b**)
Genes (59): SLC33A2, RDH13, TNFRSF12A, GPRIN2, EDF1, TRAF2, PIF1, GNAS, KCNQ1, CLDN6, PTBP1, TONSL, AZU1, FRG1, SBNO1, SNURF, VPS28, SYT15, ZNF568, PPP1R16A, COPG2, KREMEN2, CCDC183, LRRC24, RBPMS2, KIFC2, FRG2, RECQL4, PHPT1, PLEKHO2, FLYWCH1, ITGA2B, SOX30, GRN, RUNDC3A, CRYBG3, PAQR4, ZFTRAF1, PKMYT1, TMEM141, PALM, SLC25A39, PRTN3, TNNT1, RIOX2, KMT5A, PPP1R12C, CEP41, CLDN9, RABL6, MEST, MISP, GP6, SNRPN, LRRC14, MAMDC4, FOXH1, EPS8L1, GPT

Column: NIHMS230545-supplement-6.xls-MethylC-seq_H3K9me3_gene-AP1B1
Caption: 99.69%. Using different minimum read depth and window sizes had little effect on concordance (**Supplementary Table 5a and 5b**)
Genes (41): DHX32, SLURP1, CBLN4, DUSP22, BGLAP, MYO1D, PAQR6, ZNF239, ZNF485, HTR1A, GDPD5, WNT7B, SMG5, LY6E, POTEB, LY6H, ZFP2, NDN, ZNF454, LY6K, RHBDD3, RPS3, FRG1, EWSR1, GRM6, SEMA4A, FANK1, SLC25A44, ZNF595, PHACTR3, THEM6, KCNQ1, GAS2L1, LYPD2, RASL10A, ZNF718, PMF1, LYNX1, FRG2, LY6D, MAP2K3

Column: NIHMS230545-supplement-6.xls-MethylC-seq-ASM_genes-AGRIN
Caption: 99.69%. Using different minimum read depth and window sizes had little effect on concordance (**Supplementary Table 5a and 5b**)
Genes (120): POTEB, SEPTIN5, MEST, CYP2A6, CGB1, PARP10, SLC25A44, TNFRSF18, LYAR, GP6, NTF4, CCL27, GP9, CGB7, CGB8, PARP4, LHB, ZNF718, MISP, BGLAP, PITPNA, RPP25L, NBPF1, TNFRSF4, C1orf159, TNNT1, SEMA4A, GRINA, GDF1, ZNF454, EVI5L, CGB5, PXMP4, CBFA2T2, TBX1, COPG2, ZNF595, ARID3C, PLAGL1, SNRNP70, PRTN3, KIFC2, HLA-B, OTOP1, GALT, VPS28, EGLN2, OPLAH, C20orf144, SMG5, ACTL10, EXOSC4, LRRC24, MTA1, COPE, SYT15, IL11RA, MAP2K3, CRIP1, FRG2, MAP2K7, ELANE, PTBP1, EPS8L1, SLC43A2, PTPN2, SIGMAR1, PPP1R12C, CFD, CEP41, SNAPC2, SLC33A2, TTLL10, GPAA1, PAQR6, SPATC1, EFCC1, FOXH1, PMF1, DDX49, DHX32, CGB2, GP1BB, LRRC8E, HLA-C, SHARPIN, TONSL, PPP1R16A, AZU1, FSTL3, LRRC14, RAB43, TEDC1, ZFTRAF1, CYP2A7, GPT, E2F1, KCNA7, FRG1, R3HDM4, AP3S1, TMEM128, RECQL4, GPRIN2, NECAB3, UVSSA, RDH13, TMEM121, GRM6, PROP1, CYC1, UPF1, MYO1D, PALM, FANK1, RUVBL2, CRIP2, DCTN3, MED16, CNTFR

Column: NIHMS230545-supplement-4.xls-H1_B1_CGI-Unnamed_7
Caption: and MBD-seq at selected loci by bisulfite, PCR, cloning and sequencing (Supplementary Fig. 11, **Supplementary Table 3**)
Genes (779): TRIM67, PLEKHG4B, CIRBP, PTPRN2, GGN, HOXA6, WDR83, TPSAB1, TNFRSF12A, PEAK3, FRG2, CGB7, CALY, CALCB, SHANK3, VRK1, MNX1, GSX1, GRWD1, DRD4, RPAP1, ATG9B, MTHFSD, DNM1, SLC16A8, HOXC10, HIC1, PTBP1, H1-5, TNRC18, LMTK3, SECTM1, TCIRG1, TMEM250, C1orf159, CHADL, TRIO, CHRD, SLC38A4, PRAC1, MKNK2, SIX3, KMT5A, OBSCN, SPACA7, ECRG4, COL14A1, EPHB3, CPEB1, PLLP, RIOX2, HOXD10, ZSCAN5A, MALL, MST1, OLFM1, CHMP6, SCARF2, POTEB, MEDAG, TNFRSF13C, SAMD11, MEFV, CD248, LRRC61, SLTM, MRPL36, FAAP100, ABR, GLI2, GIPC1, GAPDHS, ZNF595, FOXK1, TMC8, STAP2, SOX14, C11orf21, GRIN2D, LTBP3, FUT4, TMTC1, HES1, PARS2, SSTR1, CHRNE, PSMB7, EPS8L2, ZIC2, TCEA3, NKX6-1, ZNF37A, LY6H, SGCE, TROAP, KCNH6, GBGT1, PRELID3B, MYL7, CHST8, FAM89A, KCTD15, DGKQ, HSPA12B, EXOC7, CALCA, ACVRL1, LRFN3, MDFI, NPDC1, GMPPA, TRAPPC6A, KCNQ1, OXT, ALG10, TRARG1, IFITM3, DPPA5, SSTR5, EXOSC7, SPEG, GRM6, CBLN2, PAPOLA, LHX1, AIRE, TMEM121, ANKLE1, ROBO3, VAPA, BAIAP2L2, TNFAIP2, KANK3, HOXB8, CLDN4, SLC27A1, PRRG2, NR5A1, LINGO3, ESS2, ZNF236, ZNF696, TRABD, RFLNA, DGAT1, NECTIN1, MAFK, SACK1H, CSRP1, PLEK2, HES2, TMEM88, NHLRC1, CNGA3, NR1I2, GJB6, ZNF440, PDPN, C11orf58, GCK, PLEKHG5, ARHGEF1, ZNF717, F7, CACNA2D4, ARID5A, ABHD14B, ACAP3, NDN, SYT3, LIPI, TTC9B, COL18A1, LARP1, TMED3, COLEC11, WNT7B, ZNF30, DLGAP4, CFAP46, MACROD1, ATG101, TLX1, HSPB9, PROSER2, RASIP1, HOXC8, TSPYL5, ATP2A3, BEGAIN, GNG13, CCDC177, INTS1, FAM217A, ANK1, HOXA7, CHP2, BHLHE23, DPP6, VENTX, C20orf141, NOC4L, CYP26C1, MAPK11, PRKCH, KLF16, GP5, PRR35, ADAMTS10, BLCAP, WNT3A, FANK1, UBE2M, CD68, BICD2, RSPH3, MAN2B1, DPP7, CGAS, BRD1, LRRC8E, RNF212, SLC25A39, KCNH3, PNLIPRP2, RBPJL, ACTL6B, INPP5A, FOXH1, B3GNT6, RNF207, HPN, ATXN10, CREB3L1, NLGN2, CAMKK1, PDLIM7, SHANK1, DUSP22, PLK5, USH1G, DNMT3A, CMTM2, TP73, IL13, OSBPL7, STX4, SOBP, ECE2, ZNF362, GHSR, ZNF746, MOGAT3, PCDH8, LFNG, ADAM33, SPATC1, BUD13, NPY, DENND2D, ASPG, H3C11, KEAP1, NSG2, HOXD8, SLC17A9, ARHGEF4, OGDHL, CITED4, PRKAR1B, ARHGAP45, LHX3, PGGHG, KCNJ9, USP14, PTPRN, PCGF3, HADHA, KLK14, ITGB7, ITM2C, KCNA7, GCAT, MAP7D1, RHEBL1, PKP3, ACTG1, LRRC4, SLC30A2, HS1BP3, CILP2, NSD1, ELANE, EEF2K, SLC16A3, INPP5F, OSR2, MATCAP1, TMC6, GNG8, SLC12A5, CARD10, BAIAP3, PTGDR2, ANO8, CACNA1I, NKD1, POU3F2, VWA1, NEURL3, SOX1, ADRA2C, PHACTR3, ATP8B3, GPRIN2, MN1, PTPN2, NMBR, CCNP, PLEKHN1, IL33R, GRIN3B, PLEKHH3, PAXX, TCHH, EBF4, MXRA8, ZCWPW1, FUZ, EFNA2, RTEL1, WNT6, HAND2, GPN2, PSMG2, IDUA, C1QL4, IL17RC, IFNL3, ACOT4, AGRN, PIP5K1C, MAP3K11, NKAIN1, SP3, MKI67, RBFOX1, SLC6A5, LRRK1, GORASP2, PRPH, PRMT2, PUM3, FAM89B, ZNF843, JPH4, LMTK1, PDE4C, SHMT2, UNCX, MEST, RBFOX3, TBX3, HPSE2, CHID1, TRH, FOXD2, PIF1, REXO1, SLC2A14, LYNX1, ACOT2, TOR4A, MAP3K6, CBLN4, MANEAL, HTT, SYNGR3, HOXB9, C1orf216, NADK, PLCH2, LVRN, TSPAN31, RRAD, CUX1, C12orf56, RNF180, FOXS1, SYT15, MED17, MATK, NBPF1, CD6, COL9A2, MYO1D, CBX6, CYP2A6, GP1BB, KBTBD11, CTDP1, RBM28, LAPTM4B, ERICH1, DMRT2, CRYBG2, NEU4, NCCRP1, CRB2, BCL2L10, MMP23B, MYBPC2, RASAL1, DHH, TRPM2, PFN3, VSX1, ZNF354C, KCNH2, GRIP2, GUCY2D, TMEM107, MAL, ZNF331, LCK, SLC35D3, PNPLA6, C20orf96, CNTNAP1, DMRTA2, COMP, DNAJA4, SEMA3B, GALNT9, LY6E, ZNF467, ONECUT3, ADISSP, OR2V2, CPLX1, ZNF441, ADAM19, KLHL30, DPF1, EEF1AKMT1, PITPNA, ATF3, WNT11, PCDHGA1, METRNL, IQSEC3, RUSC1, ZNF512B, ADRB1, SLC17A6, KCNG2, JSRP1, ALX4, CATSPERZ, PRKRIP1, HOXD4, VSTM2L, GPR78, ESPN, AHSP, PARP4, FGFRL1, SEC22B, KIF26A, CCDC8, HS3ST6, SNCB, DIRAS3, ADRA2A, SLITRK1, SPNS2, MAPK8IP3, PPP1R13L, DNAJB6, SSBP4, COX8A, SPTBN4, GIT1, TMEM176B, LEP, KRT7, PALM, CDKN1C, SLC43A1, KLK4, SCRT2, TMC4, TDRD5, NEFH, RASAL3, GATA4, EPS8L1, CXXC5, HLA-C, ZNF454, RPL36, CYP2R1, DCBLD1, VPS28, DUSP1, SOX9, CAMTA1, PPFIA3, SLC29A4, SLC6A11, ECHDC3, EIF2AK4, C20orf204, AHRR, CRIP1, EVI5L, ITPRIPL2, LHB, ESPNL, IGSF9B, CHRNA4, TM6SF1, IRX4, DNAAF3, PAX2, MDGA1, CHRND, SLC17A7, SP5, ITGB2, SLC52A2, GPRIN1, PENK, MAFA, MIB2, SLURP1, PFKFB3, SLC25A1, TMEM179, CA4, CENPB, CDT1, LDLRAD4, HOXA5, NUP133, GFER, EHBP1, RASGEF1C, PNPLA7, CES3, MAPK8IP2, APC2, HPDL, TMEM259, HHIPL1, HOXA9, CHAT, PAK6, P2RX5, TNFRSF1B, CES2, ZNF239, TMEM190, FLT4, PDE10A, MAP2K3, TMEM132E, TAF4, LTBR, KLHL35, TPPP3, OTOP1, CIDEB, AHNAK2, NKX2-8, CLMB, DES, DHX57, CDC23, SUPT3H, BTNL9, TNFRSF6B, CHLSN, DHRS3, PMF1, HOXB6, GALR2, GRIN1, HPCAL4, FOXD1, C1QTNF12, CDC34, LRRC24, ICAM5, GPR75, ZIC5, FRG2C, NTRK1, ZNF667, KDM1A, ADAMTSL5, PLPP2, SLC35E4, GNAS, KIRREL2, ADGRB1, HRC, AGBL4, PSMD5, CCDC88B, PNMA8B, SDCCAG8, FBLN7, KCNT1, TBPL2, SPON2, EXOC3L4, CIMIP2C, PRDM8, HCN2, DNASE1L2, OTOP3, CD8A, KIF26B, EDNRB, PTMA, KCNQ2, TBKBP1, FOXA2, SSNA1, NAALADL1, NXNL2, ZNF423, SAMD1, CPNE8, SNRPN, SCNN1A, ZNF568, FRG1, FOLR2, PIGZ, ZFP3, RAB40C, OLIG2, THEM6, FGF22, ANTXR2, TSC22D4, WDR90, SHE, NDUFA8, ANKRD20A1, PROP1, ENTPD2, MARCKS, FBXL16, AMOTL2, TUBGCP2, CFAP144, BDH1, POMT1, ELFN2, TTBK1, UBE2F, ZFP36L2, NOTUM, EFR3B, ZNF469, TTLL10, SIPA1, MTRR, TCF3, TBC1D3G, FXYD4, PSMG3, ZNF778, ITPRID1, DNAJC5G, NECAB3, AMN, GIPC3, ADGRB2, CIITA, PLAGL1, GREM2, KIAA1614, SOCS3, HLA-E, ODC1, TEKTL1, HOXB5, STX2, SGCG, TTC22, ARID3C, EIF4E3, OLFM4, TNFRSF19, UTS2R, DLK1, IL17REL, AHCY, SLC19A1, CACNA1B, MON1A, IHH, TPSD1, POU4F3, MRPL20, ZSCAN1, GRB10, CKM, LSMEM2, SLC9A3, ALPP, TACR3, MELK, GADD45B, EBF1, HTR6, RFX4, TRIM47, PKP1, THNSL2, RIPOR1, HOXC9, AUH, HES3, IAH1, DRC1, FAM53A, MYL9, CCDC185, CD37, FKBP4, PDE2A, MAFF, COPE, NRXN2, IGF2BP3, BMS1, ILDR2, ELAVL4, PITX2, NSMF, GPR39, CAPG, SOST, ADAMTS13, IGDCC4, MAN2B2, PTH1R, MEOX1, KBTBD12, SEMA5B, IFNL2, CBR3, CACUL1, EHBP1L1, CCDC68, KIF12, ELAVL3, MRFAP1, TMEM121B, TAFA3, PAQR4, TRAPPC9, CFD, ALKAL2, CDC42BPB, GP9, LTBP4, FRMD1, PODNL1, COXFA4L2, TFAP2E, EN2, U2AF1, ARAP1

Column: NIHMS230545-supplement-4.xls-H1_B1_CGI-Unnamed_9
Caption: and MBD-seq at selected loci by bisulfite, PCR, cloning and sequencing (Supplementary Fig. 11, **Supplementary Table 3**)
Genes (782): DNAAF3, TBC1D3G, CIB4, CACNA2D4, CITED4, ZFP2, SEC22B, EFNA2, TRA2A, PRLHR, SLC6A5, CMTM1, DPF1, SPNS2, PLK1, COX6A2, LY6E, RASAL3, INPPL1, EBF4, PTPN2, EPHB3, GNB5, PRRC2B, FOXA2, POLR3B, ADRA2C, CTU1, OSR2, S1PR5, ALKAL2, SPACA7, PNMA8A, FRG2, ZFP36L2, CIITA, BDH1, ASAP3, AKT2, YRDC, PLD4, CNEP1R1, COL18A1, NKX6-1, IL17REL, SYNGR3, TDRD9, CIAO2B, TCN2, PLAGL1, SHANK1, SPOCD1, NOSIP, DIS3L2, C1orf216, CDC42EP1, DHRS3, SLC2A3, CEP192, FRMD1, NRXN2, TAF4, GLI4, C20orf96, ASPG, RAB27B, SKIC8, TMEM256, PPFIA3, MFNG, ATXN10, ANTXR2, MARCKS, RBM27, TCHH, PDE4C, ATG14, FSCN2, TONSL, OSBPL7, UNCX, CPZ, ROBO3, ZNF696, ZNF423, OBP2B, TNFRSF8, CD37, HOXD11, SYCN, ACOT1, NSG2, CTNNBL1, GTPBP3, MPDU1, GDPD5, NKAIN1, RTN4RL2, PTH2, LTB4R, IL13, ARHGEF1, LTBP3, CLDN5, MYO3B, OR2Y1, CCDC186, SPIN1, B3GNT6, FNDC3B, SEMA5B, TLX1, NTF4, GALR3, SSTR1, STAP2, LINGO3, OLFM4, TRABD, EFCC1, SLC19A1, OGDHL, VWA3B, GORASP2, SDR16C5, DHH, PRP4K, TMEM128, XPOT, UCKL1, CCDC8, ANKRD33, LMTK1, ZNF485, OPA1, ICAM4, RBFOX3, CAMTA1, FABP1, MKNK2, OPLAH, ZNF471, OR2V2, SPEG, SLC6A1, PRR15, ALPP, RASIP1, DNMT3L, ZNF683, ASIP, SYNE4, EXOC3L4, ADAMTS13, KAT6A, MYO1D, CHTF18, PIF1, MAFA, ATP8B3, NEK3, PRMT2, VTA1, CIMAP2, NKPD1, AHRR, EEF1A2, PPP1R35, RSPH3, BTNL9, KBTBD12, GPR153, MKI67, TRARG1, LIPI, PLEKHG5, NKX2-1, OAZ1, CLEC3B, HOXA10, EHMT1, SLC29A4, GPRIN1, EPS8L1, VWA1, DDX54, SLC38A4, HOXB5, NDUFA8, LRRK1, SREBF2, UBE2J2, AXDND1, ANKRD49, C14orf180, GADD45B, SGCG, BUD13, GCK, BCCIP, HOXA9, ITPKA, RUVBL2, PLEKHH3, ALG10, LEP, RFLNA, SIGIRR, FRG2C, SOBP, DDX43, RBFOX1, HOXC11, UPF1, PRKAR1B, PSME4, IDUA, GFRA3, SOX30, HTR1A, MEFV, NBEAL2, PRAMEF17, SAPCD2, MRPL23, MIB2, HIF1AN, EVI5L, IL11, SPIB, RAB5C, TEDC1, MDGA1, HPCAL4, IFNL3, GAK, TMC8, HDGFL3, TRIM63, TRAPPC9, WLS, SMG6, AP3B2, CD6, GP5, SNX20, PLOD3, IGDCC4, KLK4, KLF16, NDUFS8, MN1, LFNG, MED17, LSM7, NECAB3, SBSN, MAN2B2, THOC5, MAP7D1, EHBP1L1, CACNA1B, FBLN1, MAP3K10, ITGAE, STX2, PENK, APC2, HLA-C, GPIHBP1, CNMD, VSX1, CDC42BPB, SH2B2, SCNN1A, IFT20, LRFN3, ZNF469, ICMT, EMC8, ASCL2, SLC27A1, FAM89B, COL9A2, TNRC18, ITPRIPL2, QSOX2, ADAMTSL5, ANKRD11, KIF26A, ARHGAP45, GRIP2, CLEC4M, ALX4, TAFA3, MNX1, CATSPERQ, PRG2, MAN1B1, POTEB, TNFRSF6B, PLEKHG4B, TSC22D4, LYPD1, SOHLH1, SEH1L, A3GALT2, LCK, ADAM19, TTC22, GIMAP5, UBE2I, ICAM5, ELANE, SH2D6, DACT3, GAS2L1, HOXA6, GNAS, CTDP1, GDF7, KCNH2, SNRPN, ZNF454, PTMA, SND1, AVP, KIFC2, NOC4L, MXRA8, UVRAG, VAPA, PSMD8, WDR90, CAB39, HES2, STARD10, TBKBP1, TNFRSF19, CRYAA, BAIAP3, BAIAP2L2, SIPA1, ZZEF1, METRNL, MEOX1, TBX3, EDNRB, LMBR1L, RIN1, ZNF777, EDN3, GSC2, FKBP4, LDLRAD4, NENF, SPTBN4, GRIN2D, BSG, GABRR3, PPP1R13L, ESPNL, ACOT2, HOXA7, SYCP2, ADIRF, SLURP1, DPP7, CALY, IL6R, DUSP1, WDR18, PNLIPRP2, MZF1, MRFAP1, C11orf58, BABAM1, CRELD1, RMND5A, PYCR1, NEUROD6, SAMD11, PHLDA3, DGKQ, H3C11, GAL3ST2, ABR, KDM6B, MTRR, MAPK11, APRT, UTS2R, TRIM65, SLC25A1, AMOTL2, EBF1, DNM1, SLITRK1, KIAA1614, SEMA3B, BEGAIN, SLC16A1, VRK1, CAMKK1, HOXD4, PTH1R, CFAP144, GGN, ZDHHC1, SOX14, SLX9, KCNK4, IL17D, ILDR2, PNPLA7, FDPS, BORCS6, FGFR4, LTBP4, IQSEC3, MSRB1, MRPS5, CYP2R1, TRPM4, ENTPD2, CRIP2, OLA1, KBTBD11, TPSD1, PLEKHG6, FBLN7, IPO8, TBL3, OBSCN, MIDN, UTF1, CSNK1D, RBPJL, CACNA1I, PIP5K1C, IFNL2, ARL2BP, MRPL36, PHF19, WNT3A, F12, KIF21A, DNMT3A, EPHB2, OTX1, ESPN, TRPM5, DEAF1, ATG101, OTUB1, TROAP, MAPK8IP3, ARID5A, NAALADL1, CPSF3, PCDHGA1, RPN1, EXOC6, AP3S1, HOXC9, TMC4, PROP1, PAK6, PDE2A, CFD, IFITM1, KIF26B, ANKRD13B, SFN, DEPTOR, HPSE2, CPLX1, HSPA12B, SPON2, OLIG2, IGSF9B, HOXB9, C1QL4, RFX3, IL17RA, TTBK1, SACK1H, SLC17A6, PLK5, SOX1, UXS1, NOTUM, FOXC2, NPHP1, ACTA1, MARK4, ZSCAN1, HOXB6, OLFM1, NKX2-8, CUX1, UBE3C, SUSD4, ATP5F1E, RASGEF1C, HSD11B1L, CDC50B, ADAM33, RPS15, PMF1, SOST, CRB2, GNB2, SELENOI, TBXT, ANKRD20A1, AMBP, NETO1, DPP6, IDE, MAFK, TTLL10, RABL6, TFEB, REEP6, FAM168B, SIX3, SNCB, SCRT2, NXPH4, POLR1D, FOXD1, SCARF2, AUH, KIRREL2, ATG9B, ZNF232, DPPA5, CES2, FBXL16, PTGDR2, PEX7, REXO1, ARID3C, ACAP3, CHST8, IRF4, MEST, MAGEL2, KCNJ9, MST1, WNT6, FOXS1, STMN3, CA4, ALG3, ALLC, LHX1, ISYNA1, EXOC3L1, PDLIM7, NSMF, KRABD3, IHH, TNRC6C, AHSP, ELAVL4, FXYD4, ZNF30, HOXD8, INTS1, NELFB, GJB6, CLBA1, ACTG1, CBX6, INPP5F, GRB10, CXXC5, SHANK3, CCR10, CHID1, ELFN2, PRDM8, ZSCAN5A, PLEKHN1, CLYBL, GRK4, TP73, SOS1, LHX3, ALOX15B, SCN1B, MIER2, SPEF1, CD7, CHADL, GRIN1, CPQ, ERICH1, COMP, GPRIN2, DCBLD1, MAN2B1, RUNX2, KCNH6, MUTYH, KRT7, PRAC2, NCDN, MC3R, AGAP2, NR1I2, ZNF484, OTOP3, EFR3B, MCOLN1, HHIPL1, MINK1, JAKMIP1, CLDN9, SYT15, PKN1, MAPK8IP2, HMG20B, GLI2, ZNF491, OCIAD2, E4F1, DMRT2, NR5A1, ACTR3B, MINDY2, BLCAP, HLA-E, GALNT9, HPCAL1, MATK, RAB40C, TMEM132E, PTPRN2, KCNQ1, SSTR5, DMRTA2, CASP14, POU3F2, NECTIN1, PROSER2, OLIG1, AGRN, USP14, DENND2D, EIF2S1, ILKAP, CASD1, RUNDC3A, RBM17, HAND2, CAPN15, MAP2K3, OTOP2, SLC9A3, LY6H, SLC12A5, KCNH3, PROK2, PITX2, TPGS1, PALM, ZNF33A, INPP5A, CNPY1, CYP2A6, SLC43A2, ARC, PGBD3, H4C13, RAMP1, ZIC2, KREMEN2, CREB3L1, METTL27, JPH4, ZNF879, TMEM250, C20orf141, GATA5, IGFN1, CHRND, EPS8L2, BHLHE23, NEURL3, PAPOLA, FSAF1, CILP2, DLK1, TUBA1C, SDCCAG8, IRX4, MAFF, IL36R, KMT5A, HOXC10, PLCH2, C20orf204, GNB1, CYTH2, FUZ, ZNF653, NBL1, MON1A, NLRP6, FOXJ1, CALCA, SOX9, KANK3, SSTR4, COQ7, BLK, TPMT, GFER, BAK1, CCNP, FOXD2, EIF2AK4, PIGZ, EXOC7, ZNF568, DLGAP4, ONECUT3, CHLSN, ARV1, MELK, TRIM54, LY6D, NFATC1, KCNK7, CCDC88B, WNT7B, LARP1, FAM53A, ITGB7, AMN, CHRD, PRAP1, TNFAIP2, CBR1, RIPOR1, SOCS3, MAP3K6, CRTC1, VWA3A, MACROD1, COXFA4L2, TEX26, F7, STX4, FOXK1, TRPM2, ZNF236, ABCA7, GREM2, DNPEP, GRIN3B, ZNF331, NTRK1, SCRT1, ACY1, SLC39A9, HADHA, BAHCC1, BMS1, CENPE, TMED3, KCNQ2, BRD1, SHOC2, RNF126, TCF3, TRIO, MTDH, PGLYRP2

Column: NIHMS230545-supplement-4.xls-H1_B1_CGI-Unnamed_11
Caption: and MBD-seq at selected loci by bisulfite, PCR, cloning and sequencing (Supplementary Fig. 11, **Supplementary Table 3**)
Genes (563): PAK6, SLC16A8, WNT7B, PPP1R13L, PGGHG, GLI2, F12, CHP2, USH1G, TRAPPC9, SHANK3, PTH1R, TCIRG1, TMEM179, CBR3, MAFF, NECAB3, CMTM2, SSTR1, AGBL4, ZNF454, TSPYL5, PIF1, TMEM132E, TRIM47, HPN, HIC1, CUX1, TMEM121, ACAP3, STARD10, RASIP1, RTEL1, JPH4, C1QL4, CRELD1, GPR75, LINGO3, CDKN1C, SCRT2, SOST, TRH, CPLX1, RNF212, GBGT1, FBXL16, RASGEF1C, ZNF667, SHE, CATSPERZ, INPPL1, NPY, KANK3, GAL3ST2, PDE2A, SPIB, GDF7, PMF1, NEUROD6, PTBP1, TRIO, TM6SF1, PCDHGA1, EDNRB, CAMTA1, RIPOR1, TNRC18, ZNF717, MATK, PTPRN2, GREM2, BDH1, PRKCH, ONECUT3, LTBR, NR1I2, TCHH, PROSER2, EBF4, LRRC61, DGKQ, ENTPD2, GRK4, MAPK8IP3, COL14A1, ELAVL3, RRAD, KIF12, NKAIN1, HOXB6, SOX9, KCNH3, ATP8B3, MAP3K11, TSC22D4, ECHDC3, SIPA1, KCNH2, MYL9, TBPL2, GHSR, CFD, ACOT2, PLLP, TNFRSF6B, MAP7D1, TOR4A, TMC8, MEDAG, PKP1, CLDN5, PRKAR1B, HOXA9, CAMKK1, TBL3, ASIP, INPP5F, CACNA1B, MZF1, NHLRC1, POU4F3, MAFK, TTC9B, INTS1, MAPK11, TTC22, CD248, ADRB1, KIF26A, DHRS3, HHIPL1, GP5, DNASE1L2, MTHFSD, TP73, FAM217A, CYP2A6, LHX3, ANKLE1, NAALADL1, PRPH, SNCB, LMTK3, CALCB, IGDCC4, MXRA8, PLEKHN1, MAL, GLI4, SCRT1, HPCAL4, DACT3, ANKRD13B, BAIAP2L2, ERICH1, FUZ, PLAGL1, PLEK2, GPR153, LMTK1, KMT5A, PLEKHG6, LY6E, AMN, PSMD5, CLDN4, CARD10, TEKTL1, CRYAA, MPDU1, WNT3A, OAZ1, TPGS1, SFN, DES, DRC1, EPS8L1, TNFAIP2, SPEG, CRIP1, FRG2, CACNA1I, SPTBN4, APC2, ACVRL1, TACR3, IAH1, POMT1, THNSL2, SYT3, PRMT2, MAP3K6, MANEAL, FSCN2, HPDL, LRRK1, CATSPERQ, CHAT, ACOT4, EVI5L, PTGDR2, LTB4R, CNGA3, MIB2, GGN, ROBO3, TLX1, BTNL9, BAIAP3, SH2D6, H3C11, ZNF331, OTUB1, ADRA2A, RIOX2, ARHGAP45, CHRD, PLEKHG5, ELFN2, GNG13, RTN4RL2, NTRK1, TMC4, GRB10, CLDN9, MARCKS, CCDC68, BEGAIN, GSX1, RBPJL, DNAJA4, ASPG, CD8A, SP5, FGF22, GPRIN2, PAQR4, S1PR5, KCNT1, ALG3, GAPDHS, GMPPA, ADAMTS10, MATCAP1, LVRN, SLC30A2, ANO8, PRR35, NMBR, CGAS, GRIN2D, HES2, SOBP, ESPN, TBKBP1, SLC12A5, CBLN4, ZZEF1, PHACTR3, GALNT9, SCARF2, MAPK8IP2, LHB, GPR78, IFITM1, KLF16, HOXC10, CGB7, A3GALT2, CBX6, ARID3C, DPP7, DLGAP4, SHANK1, DMRT2, LFNG, EIF4E3, CD37, ZNF423, ZNF440, FRG1, PKP3, ACTA1, MKNK2, EBF1, CHLSN, CCDC185, HOXA7, PDPN, WNT6, CES2, OBSCN, ZFP3, NOTUM, TCEA3, GUCY2D, MOGAT3, PNLIPRP2, KCNQ2, PNPLA6, CPEB1, TPPP3, ZNF354C, EIF2AK4, HOXA5, EPS8L2, PTH2, OLIG2, DRD4, OLFM1, CIITA, PALM, THEM6, UCKL1, ZNF441, HSPA12B, CXXC5, LRRC24, CDT1, GCK, PRR15, IQSEC3, COXFA4L2, ANTXR2, ZCWPW1, PIP5K1C, AGRN, SLC29A4, TMEM176B, C1QTNF12, HSPB9, SLC35D3, IL17D, SNRPN, CENPB, KCNJ9, SLC9A3, NRXN2, SYT15, CYP26C1, GNAS, KCNH6, COMP, PRLHR, ITPRIPL2, MMP23B, NOSIP, ADGRB1, SLC25A39, ZNF595, ITPKA, PCDH8, IHH, NXPH4, ALX4, HTR1A, PSMG3, ICAM5, PENK, CCR10, F7, CIMIP2C, ECRG4, NDN, BCL2L10, PLD4, PKN1, TMC6, PLK5, CRB2, TNFRSF1B, SH2B2, AHNAK2, ZNF239, P2RX5, ALLC, TRPM2, GRIN1, LDLRAD4, SLITRK1, AGAP2, MNX1, NLGN2, SYCN, OTOP1, PGLYRP2, TDRD5, SPNS2, TMEM259, SLC35E4, ZSCAN1, MALL, FAM89A, C12orf56, CHID1, RBFOX1, DMRTA2, ANK1, GALR2, RAB40C, SLC6A11, TMEM121B, NKPD1, FBLN7, CILP2, PPFIA3, INPP5A, NEFH, TRIM67, C20orf96, BLCAP, ADAMTS13, DNM1, CSRP1, MAN2B1, PIGZ, PDE4C, WNT11, EXOC3L4, SGCE, ADAM33, LY6H, COL9A2, CHRNE, GIPC3, CKM, HPSE2, ESPNL, GAS2L1, PNMA8B, MAP2K3, GALR3, PLEKHH3, LTBP4, AIRE, LAPTM4B, LCK, OPLAH, SEMA3B, NSMF, SLC2A14, CBLN2, NKD1, HTR6, MYO1D, CTU1, TMEM190, DUSP22, SYNGR3, RNF207, ADAMTSL5, SSBP4, DNAAF3, IGSF9B, ITGB7, LTBP3, ZNF467, PDLIM7, CCDC177, MEST, SECTM1, SAMD11, SLC43A2, IL17REL, KCNA7, MEOX1, FANK1, WDR90, HS3ST6, EEF1A2, OTX1, CACNA2D4, KIRREL2, EHBP1L1, RASAL3, ASCL2, TMEM88, MST1, EFNA2, KIF26B, GSC2, RUSC1, UPF1, IDUA, NXNL2, DNMT3A, NBEAL2, OTOP3, EFR3B, COL18A1, VENTX, ZNF469, CCDC88B, ILDR2, ACTL6B, HOXB5, PRAC2, TFEB, SDCCAG8, B3GNT6, COX6A2, NKX2-8, KBTBD11, IRX4, ZNF37A, HOXA6, NR5A1, CLEC3B, TRPM4, CHST8, GRM6, TFAP2E, ARID5A, VPS28, MON1A, PNPLA7, TTBK1, CREB3L1, BORCS6, RFLNA, FUT4, ARHGEF4, DPF1, FOXA2, EEF2K, TRABD, STAP2, DHH, ZNF683, MDGA1, SLC27A1, TPSD1, GP1BB, MACROD1, CLMB, GPRIN1, TRIM54, HSD11B1L, HCN2, CALY, ABR, ABHD14B, CCNP, SLC16A3, VSTM2L, KCNQ1, DPP6, PRELID3B, DIRAS3, ADAM19, CRIP2, BHLHE23, SPON2, OXT, CHADL, AHRR, ZNF777, ATG9B, SEMA5B, RBFOX3, DCBLD1, CD6, KLHL35
